Paper: PMC11271517
Source: Rummagene, which extracts columns of genes from supplementary tables. Genes are given as human symbols even where the study used another organism, and not in the table's order.

Column: 41523_2024_671_MOESM3_ESM.xlsx-STable_2-Unnamed_1; 41523_2024_671_MOESM3_ESM.xlsx-STable_2-Unnamed_2
Genes (164): FREM2, OPRK1, PLA2G2A, SDR16C5, LEMD1, ABCA12, SLC27A6, CNTNAP2, MAPK4, SELP, SCRG1, KCNK5, SLC7A2, PRSS33, CST2, POU4F1, DLX6, SIDT1, SOX10, SPDEF, TTYH1, TFF3, PLAAT2, FABP4, SERPINB5, MS4A2, PLA2G4F, LAMP5, ANKRD30A, SPHKAP, EPHA7, OR2B6, CYP4Z1, FOXA1, AARD, ROPN1, TMEM45B, SCUBE2, IYD, TMC5, LRRC31, C9orf152, PLEKHB1, VGLL1, CYP4F8, ZIC1, SLC44A4, EPGN, FOXD3, KRT9, BCAS1, SCN2B, C7, ART3, KNDC1, SYTL5, ADH1C, CA6, FCN2, CYP4F22, CTSG, ABCA8, PRAME, PLEKHG7, HDC, KERA, CPA3, NRTN, HORMAD1, TMEM213, TPSD1, VXN, SHC4, SLC6A15, DSC3, COL9A1, CCKBR, S100A1, MIA, ZBTB8B, CD177, LRFN2, PTX3, CT83, TAFA3, TDRD1, KRT83, ABCC8, RASGEF1C, GFRA1, SMIM31, KLHDC7A, CRHR1, EXTL1, TPSB2, GFRA3, CNR2, SOX8, C1QL4, REEP6, CXCL14, DLGAP1, LILRA4, OGN, RLBP1, ELF5, SPINK8, TSPAN8, CMTM5, MUC16, SVOPL, ZBTB16, NRK, ATP1A2, CD19, GABRP, CEACAM7, FBN3, ROPN1B, MMRN1, ST6GALNAC1, TTC6, SOX6, TSPAN1, TMPRSS5, CILP, HMGCS2, CYP4B1, MLPH, CLCA2, FCER2, CHRM3, KYNU, EN1, GABBR2, SEC14L4, WNK3, BLK, ZIC4, CAPN13, C4B, CRABP1, MSX2, OCA2, PRR15, CEACAM5, ABCC12, NCMAP, PCDH8, TPSAB1, TFAP2B, AGR2, LRG1, HGD, AR, OXGR1, TFCP2L1, SFRP1, CCL21, UGT8, CMA1, MFAP4, SFRP4, MUCL1
